Source: Rummagene, which extracts columns of genes from supplementary tables. Genes are given as human symbols even where the study used another organism, and not in the table's order.

Genes (19): ANKRD26, BLM, CEBPA, DDX41, ELANE, ERCC6L2, ETV6, GATA2, KDM1A, MBD4, MECOM, MPL, PAX5, POT1, RBM8A, RUNX1, SAMD9, SAMD9L, TP53
Column: v1.xml-Table_3-Gene_s

Paper: PMC12335613
